Paper: PMC10323441
Gene lists read by software from the paper's tables and supplementary files (Rummagene). Names were converted to human gene symbols, whatever the organism studied; row order is not kept.

Column: Table1.XLSX-Overlap-Protein_list_ADGRV1-CIB2_interactome
Caption: Click here for additional data file
Genes (270): SLC25A5, SLC1A5, DDB1, IRS4, SMC4, PLOD1, YTHDF2, SFXN4, QSOX2, STT3A, FAF2, CCT5, CTPS1, SLC25A11, ELOC, SLC25A3, PCNA, TIMM23, SLC25A1, RBM39, TUBA1C, HDAC2, ETFA, SERBP1, SUCLA2, DNAJA1, UNC45A, PHGDH, HSPD1, UQCRC2, SLC1A3, UMPS, PELO, ACSL3, DNAJB12, HSPA9, DTWD2, HSPA8, PISD, ATP2A2, TUBB6, ALG1, IQGAP2, DNAJB11, SPNS1, CDS2, ALB, GNAS, RPS11, CCT2, NDUFS3, PSMB2, RCN2, HADHA, FASTKD5, RPN1, SDF4, IRAK1, RPS3, TELO2, MCM3, TIMM21, APMAP, DHCR7, NUP93, TMX3, ESYT2, BAG2, SFXN2, EEF1A1, AUP1, HIGD1A, RANBP1, NDUFA9, PSMC2, KRT17, HAX1, CHP1, HSPH1, CYC1, SLC27A4, NDUFA13, MAGED2, CCT4, CKAP4, MYO1B, SLC25A12, JUP, DNAJA2, HUWE1, ADGRL2, SSR1, AIFM1, GLUD1, TMEM41B, TUBB4B, SLC25A33, CLN6, SRPRB, ATP1A1, FARSA, HSPA1A, CPT1A, IMMT, NAP1L1, NDUFB4, TUBB4A, HRNR, ACTB, SEC61B, RPN2, VPS4A, AGK, RUVBL1, CUL2, HLA-C, SCD, KRT6B, TUBB, TRMT2A, GGT7, RPS10, YME1L1, SLC25A10, FAM3A, AKAP8L, TCP1, TMEM165, SLC25A13, MCM7, CDIPT, COPA, CCT3, DDOST, ATXN10, RPL23, MYO1D, ATP5F1C, PTDSS1, MICOS13, CANX, DNAJB6, CNP, AURKB, MRPL37, TRIM28, SLC3A2, POLDIP3, TXN, SLC38A1, FASN, TRIP13, NDUFV1, FANCI, PPP2R1A, MAGED1, ARFGEF2, ATP5F1A, PRKDC, RPS27, SLC35E1, ATAD3A, RPLP0, RPS6, UGGT1, BSG, FKBP8, TARS2, PCMT1, YWHAE, LPCAT1, GGCX, PTPMT1, CEPT1, SLC25A19, EEF2, CISD1, RUVBL2, TUBA1B, CDC7, TIMM50, CDC42EP1, SLC16A1, DCD, DDX6, PCCB, RPS15A, LRPPRC, VDAC2, CCT6A, SFXN1, HNRNPF, DPM1, RAN, COXFA4, TLCD3A, NDUFA8, PGAM5, HSD17B12, UBAC2, HACD3, SLC25A16, RPS20, TECR, HSPA4L, ATXN2L, CNNM3, HSP90AB1, COX6C, TMEM161A, ARL1, RPL38, SDF2L1, LPCAT2, MYO1C, MAD2L1, OSGEP, ABCD3, PCBP1, MCM5, ELOB, RAF1, HTRA2, SCO2, ATAD3B, HNRNPM, SLC25A6, COPB2, MAP2K7, DHRS7B, PPP2R2A, XPOT, RFC3, CCT7, MARCKS, RPS14, ATP1B3, SLC25A22, ABCB7, LAMP2, CAD, PKM, ACACA, UBB, FOXRED2, RPS9, XPO1, EMD, LSM12, HSP90AA1, SEC61A1, HSPA5, DNAJC11, CCT8, NME3, DNAJC7, UBE3C, FAR1, NDUFS7, CDC42, EEF1D, SSR4, MGAT2, YWHAZ, COX15, C1QBP, PRDX4, ATP5MK, ALDH3A2, SPTLC1
